Paper: PMC12665209
Gene lists read by software from the paper's tables and supplementary files (Rummagene). Names were converted to human gene symbols, whatever the organism studied; row order is not kept.

Column: nihms-2115242.nxml-Table_1-Upregulated_genes
Genes (18): ADORA2A, NPTX1, MMP23B, ANGPTL7, NOTCH2NLC, P2RY14, ADAMTS16, C6orf141, ZBTB16, MAGED4, MYBPH, CH25H, SLC14A1, OCA2, KLRC4-KLRK1, AMPH, CXADR, GABRA4

Column: nihms-2115242.nxml-Table_1-Unnamed_1
Genes (16): OCA2, MRLN, MMP23B, NUDT4B, CORO7-PAM16, ATP8A2, ALKAL2, POC1B-GALNT4, MAGED4, GP1BB, KLRC4-KLRK1, ZBTB16, AMPH, KIAA0408, NOTCH2NLC, RGPD8

Column: nihms-2115242.nxml-Table_1-Unnamed_2
Genes (15): POC1B-GALNT4, NPIPA2, ZBTB16, KIAA0408, OCA2, P2RY14, NOTCH2NLC, SAP25, SLC14A1, NUDT4B, CCDC169-SOHLH2, MAGED4, CDRT4, CORO7-PAM16, PRXL2B

Column: nihms-2115242.nxml-Table_1-Unnamed_3
Genes (14): BEGAIN, SMPD3, ZBTB16, OCA2, SYNDIG1, NEBL, MXRA5, JMJD7-PLA2G4B, H2AC7, ANGPTL5, NOTCH2NLC, MMP23B, P2RY14, C6orf141

Column: nihms-2115242.nxml-Table_1-Unnamed_4
Genes (11): URGCP-MRPS24, PALM2AKAP2, MRLN, RHOH, RASL11B, NUDT4B, GOLGA6A, UGT1A6, TGIF2-RAB5IF, RGPD8, CUZD1

Column: nihms-2115242.nxml-Table_1-Unnamed_5
Genes (15): NPIPA2, CCDC169-SOHLH2, CUZD1, NUDT4B, GSTT2, NPIPA3, RIPOR3, NPIPB9, H4C12, PCK1, SIK1, SEMA3G, H4C11, PRR5-ARHGAP8, ADORA2A

Column: nihms-2115242.nxml-Table_2A-List_of_genes
Genes (11): CACNB2, ACTA2, TENT5B, ANGPTL7, CDC20B, FOXJ1, COL11A1, MBP, KIF5C, ECM2, ACTG2

Column: nihms-2115242.nxml-Table_2B-List_of_genes
Genes (18): STC1, SPOCK3, IRF6, GPR4, PCK1, WNT7B, GAP43, MYO18A, MALL, PLAT, KALRN, HGF, ITGA11, SFRP1, NR4A2, HHIP, SERPINE2, TSPAN7

Column: NIHMS2115242-supplement-Supplementary.docx-0-10_common_elements_in_Control_vs_Dex-UP_and_Dex_vs_Co-DR-DW
Genes (7): FMO3, CADM3, C3, DENND2D, SOWAHD, GPRC5B, RAB11FIP1

Column: NIHMS2115242-supplement-Supplementary.docx-0-27_common_elements_in_Control_vs_Dex-UP_and_Dex_vs_S-DR-DW
Genes (24): FAM169A, PRICKLE1, SHROOM3, CNN1, MAP3K1, ALPK2, COL4A1, ITIH3, KCNT2, GBP1, HYDIN, GMNC, PEDS1-UBE2V1, MACF1, ROR1, DAAM2, TMED7-TICAM2, NCR3LG1, SEMA3C, ABI3BP, SETDB2-PHF11, FIGN, ARHGAP8, IPO11

Column: NIHMS2115242-supplement-Supplementary.docx-1-12_genes_elements_in_Control_vs_Dex-DW_and_Dex_vs_Co-DR-UP
Genes (10): NGEF, ALDH1A3, PRND, POSTN, ZCCHC12, UNC13A, UPK3BL2, TTN, COL17A1, GREM1

Column: NIHMS2115242-supplement-Supplementary.docx-1-38_genes_elements_in_Control_vs_Dex-DW_and_Dex_vs_S-DR-UP
Genes (36): FOXQ1, KCNK3, CEMIP, SLC7A8, CYTIP, COL13A1, PTGS1, NR4A1, CREB3L1, SYT12, EGFL8, ADORA2A, PDIA5, JUP, SCX, KAZALD1, IL1B, ARID5A, FAM20A, CPZ, CRABP2, TMEM35A, ANKH, NOX5, NOVA1, RGS16, PTGER1, ETV4, PTGES, CIROP, TGFB3, PHLDA1, ESM1, PRRX2, MEDAG, PTPN22
